Gene lists read by software from the paper's tables and supplementary files (Rummagene). Names were converted to human gene symbols, whatever the organism studied; row order is not kept.

Genes (1496): ABCA1, ABCA12, ABCA13, ABCA3, ABCA8, ABCA9, ABCC3, ABCC9, ABHD17C, ABHD6, ABHD8, ABLIM1, ABTB1, ABTB3, ACBD7, ACCS, ACER2, ACOX2, ACSF2, ACSM3, ACSM5, ACTA2, ACTBL2, ACVR1, ADA, ADAM19, ADAM22, ADAMTS1, ADAMTS10, ADAMTS12, ADAMTS15, ADAMTS18, ADAMTS7, ADAMTSL3, ADAMTSL5, ADCY7, ADD3, ADGRB2, ADGRF4, ADGRL1, ADGRL4, ADORA2B, ADRB2, ADRM1, ADTRP, AFAP1, AGO2, AGTRAP, AHDC1, AJUBA, AK5, AK7, AKAP12, ALDH3B1, ALDH5A1, ALKBH8, ALS2CL, AMIGO2, AMPD3, AMTN, ANGPTL2, ANGPTL4, ANK1, ANK3, ANKH, ANKRA2, ANKRD1, ANKRD36C, ANKRD42, ANKRD44, ANOS1, ANTXR1, ANTXR2, ANXA10, ANXA3, ANXA4, AOPEP, AP1AR, AP1S3, APBB1, APLF, APLN, APOBEC3C, APOL1, APOLD1, AQP1, AQP4, AREG, ARG2, ARHGAP31, ARHGAP5, ARHGDIA, ARHGEF16, ARHGEF17, ARHGEF28, ARHGEF37, ARID3A, ARID5B, ARNT2, ARPC5L, ARSD, ARVCF, ASAP1, ASAP2, ASAP3, ASIC1, ASPNAT, ATF3, ATG16L2, ATOH8, ATOSA, ATP10A, ATP10D, ATP6V0A4, ATP8A1, ATP8B1, ATP8B2, ATP8B3, ATP9A, ATRNL1, ATXN10, AVIL, AXL, B3GALT1, B3GALT5, B3GNT5, B4GALNT4, B4GALT6, BAIAP2L1, BAMBI, BANP, BATF2, BATF3, BBC3, BCAM, BCAS3, BCCIP, BCL2, BCL2A1, BCL2L11, BDNF, BEST3, BEX1, BHLHE40, BICC1, BIRC3, BLOC1S2, BMF, BMP1, BMP2, BMP4, BOK, BTG2, BTN3A1, C11orf68, C1QL1, C1QTNF6, C1R, C1S, C1orf198, C21orf58, C3AR1, C4BPB, C5orf46, C6orf141, C7orf57, CA11, CABLES1, CABYR, CACNA2D1, CACNG7, CACNG8, CADM4, CALCOCO1, CALHM2, CAMK1D, CAMK1G, CAMK2N1, CAMTA2, CAPN11, CAPN15, CAPS, CARD10, CARF, CARNS1, CASP4, CASZ1, CAV1, CAV2, CAVIN2, CCBE1, CCDC14, CCDC146, CCDC190, CCDC74B, CCDC80, CCDC85A, CCDC85C, CCDC86, CCDC88B, CCN1, CCND3, CCNG1, CCNG2, CCRL2, CD22, CD274, CD36, CD55, CD83, CDC42BPG, CDC42EP3, CDCA7, CDCP1, CDH10, CDH18, CDH2, CDH4, CDK15, CDK17, CDK18, CDK6, CDKN1A, CDKN1B, CDKN2B, CDON, CDS1, CEACAM19, CEBPB, CELF2, CELSR2, CEMIP, CEP170, CEP68, CERCAM, CFAP20DC, CFAP45, CFAP70, CFH, CGREF1, CHAC1, CHDH, CHI3L2, CHML, CHORDC1, CHRM2, CHST2, CHST3, CIART, CILK1, CITED1, CITED2, CKB, CLDN1, CLDN11, CLDN9, CLEC2B, CLGN, CLIP3, CLMB, CLMN, CLMP, CLSTN2, CMBL, CMKLR1, CMKLR2, CNIH3, CNKSR3, CNNM1, CNTNAP3, COL17A1, COL4A1, COL4A2, COL4A4, COL4A6, COL5A2, COL6A1, COL8A1, COQ8A, CORO1A, CORO2B, CORO6, CPA3, CPA4, CPE, CPEB4, CPED1, CRACR2B, CRAT, CREB3L1, CREG1, CREG2, CREM, CRIM1, CRIP2, CRISPLD2, CRYBG1, CSPG4, CSRP2, CST1, CST2, CTDSP2, CTSD, CTSF, CTSK, CTSL, CTSS, CTXN1, CXCL16, CXCL2, CXCL3, CXCL8, CXXC5, CYB5R4, CYBRD1, CYFIP2, CYP1B1, CYP26B1, CYP27B1, CYP27C1, CYP2E1, CYP2U1, CYSTM1, CYTH3, CYTIP, DAAM2, DACT1, DAG1, DAGLB, DAPK1, DAPK2, DAW1, DBNDD1, DCHS1, DCLK1, DCP1B, DDAH1, DDB2, DDIT4, DDR1, DENND2A, DENND2D, DENND3, DGAT2, DGKA, DGKG, DGKH, DGKI, DGKZ, DHFR2, DHRS12, DHRS2, DHRS3, DHRS7, DIO2, DIPK1B, DIRAS1, DISC1, DIXDC1, DKK1, DKK3, DLG1, DLX1, DLX5, DLX6, DMPK, DMTN, DNAH11, DNAH5, DNAI3, DNAJB4, DNM1, DOC2A, DOCK2, DOCK4, DOP1B, DSC3, DSCAM, DSP, DST, DTWD2, DUSP10, DUSP4, DUSP5, DUSP6, DUSP8, DUSP9, DYRK3, DYSF, E2F2, EBI3, ECH1, ECHDC2, ECI2, EDA2R, EDIL3, EDN1, EDNRA, EEIG1, EEPD1, EFCAB13, EFEMP1, EFEMP2, EFHD2, EFNA1, EFNA2, EFNB2, EFNB3, EGR1, EHD3, ELAPOR1, ELFN2, ELOVL7, ENPP2, ENTPD7, ENTREP2, EPHA1, EPHA3, EPHA4, EPHB6, EPHX1, EPS8L2, ERCC6, ERN1, ERV3-1, ESAM, ESM1, ETNK2, ETS2, ETV1, ETV4, EVI2B, EVI5L, EXPH5, EZR, F11R, F2R, F3, FABP5, FAM107A, FAM107B, FAM131A, FAM13C, FAS, FASN, FAXDC2, FBLN7, FBN1, FBXL14, FBXL2, FBXO27, FBXO32, FBXO43, FCGR2A, FDXR, FERMT3, FGD4, FHIP2A, FHOD3, FIBCD1, FILIP1L, FKBP7, FLOT1, FMN1, FMN2, FMNL2, FMO3, FN1, FN3K, FNDC10, FOSL2, FOXN3, FOXP2, FRAS1, FRMD4B, FRMD6, FST, FSTL1, FSTL3, FUCA1, FXYD5, FZD1, FZD2, FZD4, FZD7, FZD8, G0S2, GABARAPL1, GADD45B, GAL3ST4, GALM, GALNT1, GALNT10, GALNT12, GALNT16, GALNT3, GARRE1, GAS6, GASK1B, GATA6, GCNT2, GDF6, GDPD3, GEM, GFPT2, GFRA1, GLIS1, GLIS2, GLRX, GLS2, GMPR, GNAZ, GNG11, GNG12, GNG2, GNPDA1, GPAT3, GPC1, GPR176, GPR4, GPRC5A, GPRC5B, GPRC5C, GPX3, GRAMD2B, GRB14, GRB7, GRIA4, GRIK5, GRIP1, GRK5, GSDMB, GSN, GSTM2, GSTO1, GSTO2, GSX2, GXYLT2, GZF1, H1-2, H1-4, H2AC11, H2AC21, H2AC6, H2BC13, H2BC5, H4C3, H4C8, H6PD, HAS2, HAS3, HBP1, HDAC11, HDAC5, HDAC6, HEG1, HERC4, HES1, HEY1, HIC1, HIVEP3, HK2, HLA-B, HLA-F, HLX, HMGA1, HMOX1, HOXB3, HPCAL1, HRAS, HS3ST3A1, HS3ST3B1, HSD11B1, HSD11B1L, HSPA4L, HSPB7, HSPG2, HTR1D, HTRA1, ID2, ID3, IDH2, IDUA, IER3, IFI16, IFI44, IFI44L, IFIH1, IFIT2, IFITM10, IFNLR1, IFRD1, IFT80, IGF1R, IGFBP3, IGFBP5, IGFBP7, IGFN1, IGSF3, IKZF2, IL13RA2, IL18BP, IL1A, IL1B, IL1RN, IL24, IL31RA, IL32, IL33, IL6, IL6R, IL7R, IMMP2L, ING4, INHBA, INKA2, INPP4B, INPP5A, INSC, IQCN, IRF5, IRS1, ISCU, ITGA10, ITGA11, ITGA2, ITGA4, ITGA5, ITGA6, ITGA7, ITGB3, ITGB4, ITPKA, ITPKB, ITPR1, ITPRIP, JAG1, JAM2, JARID2, JDP2, JMJD6, JMY, JPH2, JUN, JUND, JUP, KALRN, KAZN, KCNAB2, KCND1, KCNH1, KCNIP3, KCNJ2, KCNK2, KCNK3, KCNK6, KCNS3, KCTD16, KCTD20, KCTD4, KDM4B, KDM6B, KDM7A, KIAA1217, KIAA1614, KIRREL3, KLC2, KLF11, KLF13, KLF2, KLF4, KLF9, KLHDC3, KLHDC8B, KLHL13, KLHL21, KLHL24, KLHL29, KLHL5, KREMEN2, KRT15, KRT18, KRT7, KRT8, KRT80, KRT81, KRT86, KRTAP2-3, KRTAP4-8, LACC1, LACTB, LAMB3, LAMC2, LAT2, LBH, LCA5, LCN12, LDLR, LFNG, LGALS3BP, LHFPL2, LHPP, LHX4, LHX9, LIF, LIMA1, LIMD2, LIPG, LLGL2, LMBR1L, LMF1, LMO7, LMOD1, LOX, LOXL1, LOXL2, LOXL3, LOXL4, LPAR1, LPCAT1, LPCAT2, LPIN1, LPXN, LRATD2, LRP1, LRP3, LRP5, LRRC17, LRRC2, LRRN1, LTBP1, LTBP3, LTBP4, LURAP1L, LUZP2, LZTS1, MACROD1, MACROD2, MACROH2A2, MAGED1, MAGI2, MAL2, MAMDC2, MAML3, MAP1A, MAP1S, MAP2, MAP3K14, MAP3K7CL, MAP4K4, MAP4K5, MAP6, MAP7, MAPK10, MARCHF1, MARCHF11, MARVELD2, MAST4, MATN2, MBNL2, MCAM, MCC, MCL1, MCTP1, MDGA1, MDM2, MED13L, MEF2C, MEGF6, MEST, METTL27, MEX3B, MFGE8, MFSD2A, MFSD6, MGLL, MICAL2, MID1IP1, MIEF2, MLKL, MLLT11, MLX, MME, MMP1, MMP14, MMP15, MMP16, MMP17, MMP19, MMP2, MMP24, MMP25, MN1, MOXD1, MPP4, MPZ, MR1, MRAS, MRC2, MREG, MRGBP, MRPL15, MRPL52, MSLN, MSN, MSR1, MST1R, MT2A, MTCL1, MTHFD2L, MTURN, MTUS1, MUC1, MUSK, MVB12B, MXD3, MXD4, MXRA8, MYBL1, MYBL2, MYH15, MYL9, MYLK, MYLK4, MYO18A, MYO1D, MYO5B, MYO5C, MYOF, MYORG, MYPN, MYRF, NAALADL2, NABP1, NACAD, NAGS, NANOS1, NAV2, NAV3, NDRG1, NDRG4, NDUFAF4, NECTIN1, NECTIN4, NEDD9, NEGR1, NEIL1, NEK7, NES, NEU1, NEURL1B, NEXN, NFATC2, NFATC4, NFE2L3, NFKBIA, NGEF, NGF, NHSL3, NIBAN2, NID2, NIPAL3, NIPAL4, NLGN1, NLRP1, NLRP3, NLRX1, NMT2, NNMT, NOG, NOL4L, NOXA1, NPAS2, NPAS4, NPC1, NPR3, NPTX1, NPTXR, NQO1, NR1D1, NR3C2, NREP, NRG1, NRG2, NRGN, NRIP3, NRROS, NRXN3, NSDHL, NT5M, NTM, NTN4, NTNG1, NUAK1, NUAK2, NUDC, NUMB, NUP210, NUPR1, NXF3, NXN, NXNL2, NXPH3, NXT1, OBSL1, OCLN, ODC1, ODF2L, OLFML2A, OLFML2B, OPN3, OPTN, OR2M4, OR2T33, OR2T8, ORAI3, ORMDL3, OSBPL1A, OSBPL5, OSBPL6, OSGIN1, OSR1, OSTF1, OSTM1, OXTR, P2RX4, P2RX6, P4HTM, PADI1, PALD1, PALLD, PALM, PALMD, PAQR6, PARD3B, PARD6B, PAWR, PBLD, PBXIP1, PCDH1, PCDH10, PCDH9, PCDHGC5, PCMTD1, PCOLCE, PCSK1N, PCYOX1L, PDCD4, PDE1C, PDE2A, PDE4D, PDE5A, PDGFB, PDGFRB, PDGFRL, PDK2, PDLIM1, PDZD7, PEAR1, PELI1, PEX5L, PFDN2, PGPEP1, PGRMC2, PHACTR1, PHACTR2, PHC2, PHEX, PHF7, PHLDA1, PHLDA2, PHLDA3, PHLDB1, PHLDB2, PIANP, PID1, PIERCE1, PIGH, PIGZ, PIK3CD, PIK3IP1, PIM1, PIM2, PINK1, PINLYP, PITPNC1, PITPNM3, PKDCC, PKIA, PKN3, PKP2, PLA2G4A, PLAAT4, PLAC9, PLAT, PLAUR, PLCB4, PLCD1, PLCD3, PLCD4, PLCE1, PLCZ1, PLD1, PLEKHA7, PLEKHG2, PLEKHG4, PLGRKT, PLK2, PLK3, PLPP2, PLPP3, PLSCR4, PLXNB1, PLXND1, PM20D2, PMAIP1, PMEL, PMEPA1, PNMA2, PNP, PNRC1, PODNL1, POLR1G, POLR3G, POPDC3, PORCN, POU6F1, PPFIA4, PPM1D, PPM1K, PPP1R15A, PPP1R3B, PPP1R3E, PPP1R9A, PPP2R2B, PREX1, PRICKLE1, PRKCD, PRKCG, PRLR, PRR16, PRRT2, PRRT3, PRSS23, PRSS27, PRUNE2, PSMD2, PSTPIP2, PTCHD4, PTGER2, PTGFR, PTGFRN, PTGIS, PTGS2, PTHLH, PTK7, PTPN18, PTPN22, PTPRB, PTPRH, PTPRJ, PTPRR, PTX3, PXDN, PXMP2, PXMP4, PXYLP1, PYCR1, PYHIN1, PYROXD2, RAB11FIP1, RAB15, RAB26, RAB27B, RAB30, RAB3A, RAB9B, RAET1E, RANBP3L, RASD2, RASGRF2, RASSF7, RASSF8, RBL2, RBM14, RBM24, RBMS3, RBP1, RCAN2, RDH11, RELB, REP15, REPS2, REV3L, RFFL, RFLNB, RFX5, RGMB, RGS17, RGS2, RGS20, RGS4, RGS5, RGS7, RHBDF2, RHBDL2, RHBDL3, RHOB, RHOBTB1, RHOD, RHPN1, RIMS1, RIPK2, RMI2, RND3, RNF125, RNF141, RNF145, RNF149, RNF19B, RNF207, RNF208, RNF32, RNF43, ROR1, ROS1, RP1, RPS27L, RRAD, RRM2B, RRP12, RRP9, RTL3, RXFP1, S100A10, S100A16, S100A4, S1PR1, SALL2, SAMD11, SAMD12, SAMD3, SAT1, SBK1, SCARF2, SCD, SCG2, SCG5, SCN2A, SCN3A, SCN5A, SCN9A, SDC1, SDC2, SDF2L1, SEC14L1, SEC31B, SECTM1, SEL1L3, SELENOM, SELENOT, SEMA3A, SEMA3B, SEMA3C, SEMA3D, SEMA6B, SEMA6C, SEMA7A, SERINC2, SERPINB2, SERPINB7, SERPIND1, SERTAD4, SESN1, SESN2, SESN3, SETBP1, SEZ6L2, SGIP1, SGK3, SH2B3, SH2D5, SH3BP4, SH3BP5, SH3GL3, SH3KBP1, SH3PXD2A, SHANK1, SHANK2, SHC2, SHISAL1, SHROOM3, SIGIRR, SIGLEC15, SIPA1L1, SIX2, SKIL, SLAMF7, SLC12A8, SLC16A14, SLC16A6, SLC1A3, SLC1A4, SLC1A5, SLC20A1, SLC22A23, SLC22A3, SLC25A22, SLC25A23, SLC25A27, SLC25A45, SLC26A2, SLC29A2, SLC2A10, SLC2A12, SLC37A2, SLC38A2, SLC38A3, SLC40A1, SLC43A2, SLC45A3, SLC66A3, SLC6A15, SLC6A16, SLC6A9, SLC7A11, SLC7A5, SLC8A1, SLC9A7, SLCO4A1, SLFN5, SLIT3, SLITRK5, SMAD3, SMAD6, SMAD7, SMAD9, SMAGP, SMAP2, SMARCD1, SMIM14, SMIM43, SMO, SMTN, SNAI2, SNTA1, SOCS1, SORBS2, SORCS3, SORD, SORL1, SORT1, SOX15, SP140, SP6, SPACDR, SPANXN4, SPARC, SPATA18, SPDL1, SPECC1, SPEG, SPHK1, SPINT2, SPOCD1, SPOCK1, SPP1, SPRY1, SPRY2, SPRY4, SPSB1, SREBF1, SRPX, SSBP2, SSBP3, SSC5D, SSH3, SSPN, SSTR1, ST3GAL1, ST6GAL2, ST6GALNAC2, ST6GALNAC4, ST8SIA6, STAC, STAMBPL1, STC1, STC2, STEAP1, STEAP1B, STEAP3, STING1, STK17A, STK38, STOM, STRIP2, STX11, STX1A, SUN3, SUSD5, SVEP1, SYCE2, SYNC, SYNE3, SYNGR1, SYNGR2, SYNGR3, SYT12, SYT16, SYT8, SYTL1, SYTL2, SYTL3, TAGLN, TAGLN3, TBC1D2, TBC1D4, TBCK, TBX2, TCEA2, TCEAL3, TCP11L2, TENT5A, TES, TESMIN, TEX30, TFAP2A, TFAP4, TFEB, TFPI, TFPI2, TGFA, TGFB2, TGFBI, TGFBR2, THBD, THBS1, THBS3, THEM6, THRA, THSD1, THSD7A, TIAM2, TIE1, TIGAR, TIMP1, TIMP2, TLCD3A, TLCD4, TLE4, TLR6, TLX2, TM7SF2, TMC6, TMCC3, TMEM106B, TMEM117, TMEM130, TMEM132B, TMEM156, TMEM158, TMEM170B, TMEM178A, TMEM178B, TMEM184A, TMEM190, TMEM200A, TMEM233, TMEM25, TMEM38A, TMEM38B, TMEM45A, TMEM71, TMEM8B, TMEM91, TMOD3, TMSB15A, TNC, TNFAIP1, TNFAIP6, TNFRSF10D, TNFRSF11A, TNFRSF11B, TNFRSF14, TNFRSF1B, TNFSF13, TNNT1, TNS2, TOM1, TOMM34, TOX, TP53, TP53I3, TP53INP1, TP73, TPBG, TPD52L1, TPM1, TRAM2, TRANK1, TRAPPC6A, TRIB1, TRIB3, TRIM22, TRIM6, TRIM66, TRIM9, TRIML2, TRIO, TRNP1, TRPC4, TRPM8, TRPV2, TSC22D3, TSC22D4, TSLP, TSPAN15, TSPAN2, TSPOAP1, TTC14, TTLL1, TTLL3, TUBA4A, TUBGCP2, TUFT1, TUT7, TXNDC16, UACA, UBA7, UBE2L6, UBTD1, UCN2, UGCG, ULBP2, UNC13A, UNC93B1, USP2, USP43, USP49, UTP25, VASH1, VASN, VCAN, VEGFA, VEGFC, VGLL3, VPS37B, VSIG10L, VSIR, VWCE, VWDE, VXN, WDFY2, WDR4, WFS1, WNT5B, WTIP, XDH, XPC, XYLT1, YIF1B, YPEL1, YPEL2, YPEL3, ZBED11, ZBED3, ZBTB42, ZBTB45, ZBTB5, ZCCHC4, ZEB1, ZER1, ZG16B, ZGRF1, ZMAT1, ZMAT3, ZNF185, ZNF219, ZNF362, ZNF367, ZNF385D, ZNF395, ZNF469, ZNF513, ZNF554, ZNF593, ZNF608, ZNF710, ZNF787, ZNF792, ZNF804A, ZNF83, ZNF836, ZNRF1, ZSWIM4, ZYX
Column: 41388_2022_2291_MOESM1_ESM.xlsx-experimental_setup-Unnamed_1
Caption: change of at least 1.5 during drug treatment in S-phase (Fig. S4B and Table **S1**)  Supplemental table 1

Genes (1498): ABCA1, ABCA12, ABCA13, ABCA3, ABCA8, ABCA9, ABCC3, ABCC9, ABHD17C, ABHD6, ABHD8, ABLIM1, ABTB1, ABTB3, ACBD7, ACCS, ACER2, ACOX2, ACSF2, ACSM3, ACSM5, ACTA2, ACTBL2, ACVR1, ADA, ADAM19, ADAM22, ADAMTS1, ADAMTS10, ADAMTS12, ADAMTS15, ADAMTS18, ADAMTS7, ADAMTSL3, ADAMTSL5, ADCY7, ADD3, ADGRB2, ADGRF4, ADGRL1, ADGRL4, ADORA2B, ADRB2, ADRM1, ADTRP, AFAP1, AGO2, AGTRAP, AHDC1, AJUBA, AK5, AK7, AKAP12, ALDH3B1, ALDH5A1, ALKBH8, ALS2CL, AMIGO2, AMPD3, AMTN, ANGPTL2, ANGPTL4, ANK1, ANK3, ANKH, ANKRA2, ANKRD1, ANKRD36C, ANKRD42, ANKRD44, ANOS1, ANTXR1, ANTXR2, ANXA10, ANXA3, ANXA4, AOPEP, AP1AR, AP1S3, APBB1, APLF, APLN, APOBEC3C, APOL1, APOLD1, AQP1, AQP4, AREG, ARG2, ARHGAP31, ARHGAP5, ARHGDIA, ARHGEF16, ARHGEF17, ARHGEF28, ARHGEF37, ARID3A, ARID5B, ARNT2, ARPC5L, ARSD, ARVCF, ASAP1, ASAP2, ASAP3, ASIC1, ASPNAT, ATF3, ATG16L2, ATOH8, ATOSA, ATP10A, ATP10D, ATP6V0A4, ATP8A1, ATP8B1, ATP8B2, ATP8B3, ATP9A, ATRNL1, ATXN10, AVIL, AXL, B3GALT1, B3GALT5, B3GNT5, B4GALNT4, B4GALT6, BAIAP2L1, BAMBI, BANP, BATF2, BATF3, BBC3, BCAM, BCAS3, BCCIP, BCL2, BCL2A1, BCL2L11, BDNF, BEST3, BEX1, BHLHE40, BICC1, BIRC3, BLOC1S2, BMF, BMP1, BMP2, BMP4, BOK, BTG2, BTN3A1, C11orf68, C1QL1, C1QTNF6, C1R, C1S, C1orf198, C21orf58, C3AR1, C4BPB, C5orf46, C6orf141, C7orf57, CA11, CABLES1, CABYR, CACNA2D1, CACNG7, CACNG8, CADM4, CALCOCO1, CALHM2, CAMK1D, CAMK1G, CAMK2N1, CAMTA2, CAPN11, CAPN15, CAPS, CARD10, CARF, CARNS1, CASP4, CASZ1, CAV1, CAV2, CAVIN2, CCBE1, CCDC14, CCDC146, CCDC190, CCDC74B, CCDC80, CCDC85A, CCDC85C, CCDC86, CCDC88B, CCN1, CCND3, CCNG1, CCNG2, CCRL2, CD22, CD274, CD36, CD55, CD83, CDC42BPG, CDC42EP3, CDCA7, CDCP1, CDH10, CDH18, CDH2, CDH4, CDK15, CDK17, CDK18, CDK6, CDKN1A, CDKN1B, CDKN2B, CDON, CDS1, CEACAM19, CEBPB, CELF2, CELSR2, CEMIP, CEP170, CEP68, CERCAM, CFAP20DC, CFAP45, CFAP70, CFH, CGREF1, CHAC1, CHDH, CHI3L2, CHML, CHORDC1, CHRM2, CHST2, CHST3, CIART, CILK1, CITED1, CITED2, CKB, CLDN1, CLDN11, CLDN9, CLEC2B, CLGN, CLIP3, CLMB, CLMN, CLMP, CLSTN2, CMBL, CMKLR1, CMKLR2, CNIH3, CNKSR3, CNNM1, CNTNAP3, COL17A1, COL4A1, COL4A2, COL4A4, COL4A6, COL5A2, COL6A1, COL8A1, COQ8A, CORO1A, CORO2B, CORO6, CPA3, CPA4, CPE, CPEB4, CPED1, CRACR2B, CRAT, CREB3L1, CREG1, CREG2, CREM, CRIM1, CRIP2, CRISPLD2, CRYBG1, CSPG4, CSRP2, CST1, CST2, CTDSP2, CTSD, CTSF, CTSK, CTSL, CTSS, CTXN1, CXCL16, CXCL2, CXCL3, CXCL8, CXXC5, CYB5R4, CYBRD1, CYFIP2, CYP1B1, CYP26B1, CYP27B1, CYP27C1, CYP2E1, CYP2U1, CYSTM1, CYTH3, CYTIP, DAAM2, DACT1, DAG1, DAGLB, DAPK1, DAPK2, DAW1, DBNDD1, DCHS1, DCLK1, DCP1B, DDAH1, DDB2, DDIT4, DDR1, DENND2A, DENND2D, DENND3, DGAT2, DGKA, DGKG, DGKH, DGKI, DGKZ, DHFR2, DHRS12, DHRS2, DHRS3, DHRS7, DIO2, DIPK1B, DIRAS1, DISC1, DIXDC1, DKK1, DKK3, DLG1, DLX1, DLX5, DLX6, DMPK, DMTN, DNAH11, DNAH5, DNAI3, DNAJB4, DNM1, DOC2A, DOCK2, DOCK4, DOP1B, DSC3, DSCAM, DSP, DST, DTWD2, DUSP10, DUSP4, DUSP5, DUSP6, DUSP8, DUSP9, DYRK3, DYSF, E2F2, EBI3, ECH1, ECHDC2, ECI2, EDA2R, EDIL3, EDN1, EDNRA, EEIG1, EEPD1, EFCAB13, EFEMP1, EFEMP2, EFHD2, EFNA1, EFNA2, EFNB2, EFNB3, EGR1, EHD3, ELAPOR1, ELFN2, ELOVL7, ENPP2, ENTPD7, ENTREP2, EPHA1, EPHA3, EPHA4, EPHB6, EPHX1, EPS8L2, ERCC6, ERN1, ERV3-1, ESAM, ESM1, ETNK2, ETS2, ETV1, ETV4, EVI2B, EVI5L, EXPH5, EZR, F11R, F2R, F3, FABP5, FAM107A, FAM107B, FAM131A, FAM13C, FAS, FASN, FAXDC2, FBLN7, FBN1, FBXL14, FBXL2, FBXO27, FBXO32, FBXO43, FCGR2A, FDXR, FERMT3, FGD4, FHIP2A, FHOD3, FIBCD1, FILIP1L, FKBP7, FLOT1, FMN1, FMN2, FMNL2, FMO3, FN1, FN3K, FNDC10, FOSL2, FOXN3, FOXP2, FRAS1, FRMD4B, FRMD6, FST, FSTL1, FSTL3, FUCA1, FXYD5, FZD1, FZD2, FZD4, FZD7, FZD8, G0S2, GABARAPL1, GADD45B, GAL3ST4, GALM, GALNT1, GALNT10, GALNT12, GALNT16, GALNT3, GARRE1, GAS6, GASK1B, GATA6, GCNT2, GDF6, GDPD3, GEM, GFPT2, GFRA1, GLIS1, GLIS2, GLRX, GLS2, GMPR, GNAZ, GNG11, GNG12, GNG2, GNPDA1, GPAT3, GPC1, GPR176, GPR4, GPRC5A, GPRC5B, GPRC5C, GPX3, GRAMD2B, GRB14, GRB7, GRIA4, GRIK5, GRIP1, GRK5, GSDMB, GSN, GSTM2, GSTO1, GSTO2, GSX2, GXYLT2, GZF1, H1-2, H1-4, H2AC11, H2AC21, H2AC6, H2BC13, H2BC5, H4C3, H4C8, H6PD, HAS2, HAS3, HBP1, HDAC11, HDAC5, HDAC6, HEG1, HERC4, HES1, HEY1, HIC1, HIVEP3, HK2, HLA-B, HLA-F, HLX, HMGA1, HMOX1, HOXB3, HPCAL1, HRAS, HS3ST3A1, HS3ST3B1, HSD11B1, HSD11B1L, HSPA4L, HSPB7, HSPG2, HTR1D, HTRA1, ID2, ID3, IDH2, IDUA, IER3, IFI16, IFI44, IFI44L, IFIH1, IFIT2, IFITM10, IFNLR1, IFRD1, IFT80, IGF1R, IGFBP3, IGFBP5, IGFBP7, IGFN1, IGSF3, IKZF2, IL13RA2, IL18BP, IL1A, IL1B, IL1RN, IL24, IL31RA, IL32, IL33, IL6, IL6R, IL7R, IMMP2L, ING4, INHBA, INKA2, INPP4B, INPP5A, INSC, IQCN, IRF5, IRS1, ISCU, ITGA10, ITGA11, ITGA2, ITGA4, ITGA5, ITGA6, ITGA7, ITGB3, ITGB4, ITPKA, ITPKB, ITPR1, ITPRIP, JAG1, JAM2, JARID2, JDP2, JMJD6, JMY, JPH2, JUN, JUND, JUP, KALRN, KAZN, KCNAB2, KCND1, KCNH1, KCNIP3, KCNJ2, KCNK2, KCNK3, KCNK6, KCNS3, KCTD16, KCTD20, KCTD4, KDM4B, KDM6B, KDM7A, KIAA1217, KIAA1614, KIRREL3, KLC2, KLF11, KLF13, KLF2, KLF4, KLF9, KLHDC3, KLHDC8B, KLHL13, KLHL21, KLHL24, KLHL29, KLHL5, KREMEN2, KRT15, KRT18, KRT7, KRT8, KRT80, KRT81, KRT86, KRTAP2-3, KRTAP4-8, LACC1, LACTB, LAMB3, LAMC2, LAT2, LBH, LCA5, LCN12, LDLR, LFNG, LGALS3BP, LHFPL2, LHPP, LHX4, LHX9, LIF, LIMA1, LIMD2, LIPG, LLGL2, LMBR1L, LMF1, LMO7, LMOD1, LOX, LOXL1, LOXL2, LOXL3, LOXL4, LPAR1, LPCAT1, LPCAT2, LPIN1, LPXN, LRATD2, LRP1, LRP3, LRP5, LRRC17, LRRC2, LRRN1, LTBP1, LTBP3, LTBP4, LURAP1L, LUZP2, LZTS1, MACROD1, MACROD2, MACROH2A2, MAGED1, MAGI2, MAL2, MAMDC2, MAML3, MAP1A, MAP1S, MAP2, MAP3K14, MAP3K7CL, MAP4K4, MAP4K5, MAP6, MAP7, MAPK10, MARCHF1, MARCHF11, MARVELD2, MAST4, MATN2, MBNL2, MCAM, MCC, MCL1, MCTP1, MDGA1, MDM2, MED13L, MEF2C, MEGF6, MEST, METTL27, MEX3B, MFGE8, MFSD2A, MFSD6, MGLL, MICAL2, MID1IP1, MIEF2, MLKL, MLLT11, MLX, MME, MMP1, MMP14, MMP15, MMP16, MMP17, MMP19, MMP2, MMP24, MMP25, MN1, MOXD1, MPP4, MPZ, MR1, MRAS, MRC2, MREG, MRGBP, MRPL15, MRPL52, MSLN, MSN, MSR1, MST1R, MT2A, MTCL1, MTHFD2L, MTURN, MTUS1, MUC1, MUSK, MVB12B, MXD3, MXD4, MXRA8, MYBL1, MYBL2, MYH15, MYL9, MYLK, MYLK4, MYO18A, MYO1D, MYO5B, MYO5C, MYOF, MYORG, MYPN, MYRF, NAALADL2, NABP1, NACAD, NAGS, NANOS1, NAV2, NAV3, NDRG1, NDRG4, NDUFAF4, NECTIN1, NECTIN4, NEDD9, NEGR1, NEIL1, NEK7, NES, NEU1, NEURL1B, NEXN, NFATC2, NFATC4, NFE2L3, NFKBIA, NGEF, NGF, NHSL3, NIBAN2, NID2, NIPAL3, NIPAL4, NLGN1, NLRP1, NLRP3, NLRX1, NMT2, NNMT, NOG, NOL4L, NOXA1, NPAS2, NPAS4, NPC1, NPR3, NPTX1, NPTXR, NQO1, NR1D1, NR3C2, NREP, NRG1, NRG2, NRGN, NRIP3, NRROS, NRXN3, NSDHL, NT5M, NTM, NTN4, NTNG1, NUAK1, NUAK2, NUDC, NUMB, NUP210, NUPR1, NXF3, NXN, NXNL2, NXPH3, NXT1, OBSL1, OCLN, ODC1, ODF2L, OLFML2A, OLFML2B, OPN3, OPTN, OR2M4, OR2T33, OR2T8, ORAI3, ORMDL3, OSBPL1A, OSBPL5, OSBPL6, OSGIN1, OSR1, OSTF1, OSTM1, OXTR, P2RX4, P2RX6, P4HTM, PADI1, PALD1, PALLD, PALM, PALM2AKAP2, PALMD, PAQR6, PARD3B, PARD6B, PAWR, PBLD, PBXIP1, PCDH1, PCDH10, PCDH9, PCDHGC5, PCMTD1, PCOLCE, PCSK1N, PCYOX1L, PDCD4, PDE1C, PDE2A, PDE4D, PDE5A, PDGFB, PDGFRB, PDGFRL, PDK2, PDLIM1, PDZD7, PEAR1, PELI1, PEX5L, PFDN2, PGPEP1, PGRMC2, PHACTR1, PHACTR2, PHC2, PHEX, PHF7, PHLDA1, PHLDA2, PHLDA3, PHLDB1, PHLDB2, PIANP, PID1, PIERCE1, PIGH, PIGZ, PIK3CD, PIK3IP1, PIM1, PIM2, PINK1, PINLYP, PITPNC1, PITPNM3, PKDCC, PKIA, PKN3, PKP2, PLA2G4A, PLAAT4, PLAC9, PLAT, PLAUR, PLCB4, PLCD1, PLCD3, PLCD4, PLCE1, PLCZ1, PLD1, PLEKHA7, PLEKHG2, PLEKHG4, PLGRKT, PLK2, PLK3, PLPP2, PLPP3, PLSCR4, PLXNB1, PLXND1, PM20D2, PMAIP1, PMEL, PMEPA1, PNMA2, PNP, PNRC1, PODNL1, POLR1G, POLR3G, POPDC3, PORCN, POU6F1, PPFIA4, PPM1D, PPM1K, PPP1R15A, PPP1R3B, PPP1R3E, PPP1R9A, PPP2R2B, PREX1, PRICKLE1, PRKCD, PRKCG, PRLR, PRR16, PRRT2, PRRT3, PRSS23, PRSS27, PRUNE2, PSMD2, PSTPIP2, PTCHD4, PTGER2, PTGFR, PTGFRN, PTGIS, PTGS2, PTHLH, PTK7, PTPN18, PTPN22, PTPRB, PTPRH, PTPRJ, PTPRR, PTX3, PXDN, PXMP2, PXMP4, PXYLP1, PYCR1, PYHIN1, PYROXD2, RAB11FIP1, RAB15, RAB26, RAB27B, RAB30, RAB3A, RAB9B, RAET1E, RANBP3L, RASD2, RASGRF2, RASSF7, RASSF8, RBL2, RBM14, RBM24, RBMS3, RBP1, RCAN2, RDH11, RELB, REP15, REPS2, REV3L, RFFL, RFLNB, RFX5, RGMB, RGS17, RGS2, RGS20, RGS4, RGS5, RGS7, RHBDF2, RHBDL2, RHBDL3, RHOB, RHOBTB1, RHOD, RHPN1, RIMS1, RIPK2, RMI2, RND3, RNF125, RNF141, RNF145, RNF149, RNF19B, RNF207, RNF208, RNF32, RNF43, ROR1, ROS1, RP1, RPS27L, RRAD, RRM2B, RRP12, RRP9, RTL3, RXFP1, S100A10, S100A16, S100A4, S1PR1, SALL2, SAMD11, SAMD12, SAMD3, SAT1, SBK1, SCARF2, SCD, SCG2, SCG5, SCN2A, SCN3A, SCN5A, SCN9A, SDC1, SDC2, SDF2L1, SEC14L1, SEC31B, SECTM1, SEL1L3, SELENOM, SELENOT, SEMA3A, SEMA3B, SEMA3C, SEMA3D, SEMA6B, SEMA6C, SEMA7A, SERINC2, SERPINB2, SERPINB7, SERPIND1, SERTAD4, SESN1, SESN2, SESN3, SETBP1, SEZ6L2, SGIP1, SGK3, SH2B3, SH2D5, SH3BP4, SH3BP5, SH3GL3, SH3KBP1, SH3PXD2A, SHANK1, SHANK2, SHC2, SHISAL1, SHROOM3, SIGIRR, SIGLEC15, SIPA1L1, SIX2, SKIL, SLAMF7, SLC12A8, SLC16A14, SLC16A6, SLC1A3, SLC1A4, SLC1A5, SLC20A1, SLC22A23, SLC22A3, SLC25A22, SLC25A23, SLC25A27, SLC25A45, SLC26A2, SLC29A2, SLC2A10, SLC2A12, SLC37A2, SLC38A2, SLC38A3, SLC40A1, SLC43A2, SLC45A3, SLC66A3, SLC6A15, SLC6A16, SLC6A9, SLC7A11, SLC7A5, SLC8A1, SLC9A7, SLCO4A1, SLFN5, SLIT3, SLITRK5, SMAD3, SMAD6, SMAD7, SMAD9, SMAGP, SMAP2, SMARCD1, SMIM14, SMIM43, SMO, SMTN, SNAI2, SNTA1, SOCS1, SORBS2, SORCS3, SORD, SORL1, SORT1, SOX15, SP140, SP6, SPACDR, SPANXN4, SPARC, SPATA18, SPDL1, SPECC1, SPEG, SPHK1, SPINT2, SPOCD1, SPOCK1, SPP1, SPRY1, SPRY2, SPRY4, SPSB1, SREBF1, SRPX, SSBP2, SSBP3, SSC5D, SSH3, SSPN, SSTR1, ST3GAL1, ST6GAL2, ST6GALNAC2, ST6GALNAC4, ST8SIA6, STAC, STAMBPL1, STC1, STC2, STEAP1, STEAP1B, STEAP3, STING1, STK17A, STK38, STOM, STRIP2, STX11, STX1A, SUN3, SUSD5, SVEP1, SYCE2, SYNC, SYNE3, SYNGR1, SYNGR2, SYNGR3, SYT12, SYT16, SYT8, SYTL1, SYTL2, SYTL3, TAGLN, TAGLN3, TBC1D2, TBC1D4, TBCK, TBX2, TCEA2, TCEAL3, TCP11L2, TENT5A, TES, TESMIN, TEX30, TFAP2A, TFAP4, TFEB, TFPI, TFPI2, TGFA, TGFB2, TGFBI, TGFBR2, THBD, THBS1, THBS3, THEM6, THRA, THSD1, THSD7A, TIAM2, TIE1, TIGAR, TIMP1, TIMP2, TLCD3A, TLCD4, TLE4, TLR6, TLX2, TM7SF2, TMC6, TMCC3, TMEM106B, TMEM117, TMEM130, TMEM132B, TMEM156, TMEM158, TMEM170B, TMEM178A, TMEM178B, TMEM184A, TMEM190, TMEM200A, TMEM233, TMEM25, TMEM38A, TMEM38B, TMEM45A, TMEM71, TMEM8B, TMEM91, TMOD3, TMSB15A, TNC, TNFAIP1, TNFAIP6, TNFRSF10D, TNFRSF11A, TNFRSF11B, TNFRSF14, TNFRSF1B, TNFSF13, TNNT1, TNS2, TOM1, TOMM34, TOX, TP53, TP53I3, TP53INP1, TP73, TPBG, TPD52L1, TPM1, TRAM2, TRANK1, TRAPPC6A, TRIB1, TRIB3, TRIM22, TRIM6, TRIM66, TRIM9, TRIML2, TRIO, TRNP1, TRPC4, TRPM8, TRPV2, TSC22D3, TSC22D4, TSLP, TSPAN15, TSPAN2, TSPOAP1, TTC14, TTLL1, TTLL3, TUBA4A, TUBGCP2, TUFT1, TUT7, TXNDC16, UACA, UBA7, UBE2L6, UBTD1, UCN2, UGCG, ULBP2, UNC13A, UNC93B1, USP2, USP43, USP49, UTP25, VASH1, VASN, VCAN, VEGFA, VEGFC, VGLL3, VPS37B, VSIG10L, VSIR, VWCE, VWDE, VXN, WDFY2, WDR4, WFS1, WNT5B, WTIP, XDH, XPC, XYLT1, YIF1B, YPEL1, YPEL2, YPEL3, ZBED11, ZBED3, ZBTB42, ZBTB45, ZBTB5, ZCCHC4, ZEB1, ZER1, ZG16B, ZGRF1, ZMAT1, ZMAT3, ZNF117, ZNF185, ZNF219, ZNF362, ZNF367, ZNF385D, ZNF395, ZNF469, ZNF513, ZNF554, ZNF593, ZNF608, ZNF710, ZNF787, ZNF792, ZNF804A, ZNF83, ZNF836, ZNRF1, ZSWIM4, ZYX
Column: 41388_2022_2291_MOESM1_ESM.xlsx-experimental_setup-Unnamed_4
Caption: change of at least 1.5 during drug treatment in S-phase (Fig. S4B and Table **S1**)  Supplemental table 1

Paper: PMC9076537
